Gene lists read by software from the paper's tables and supplementary files (Rummagene). Names were converted to human gene symbols, whatever the organism studied; row order is not kept.

Genes (411): DENR PRKCB CNTN4 ANXA1 CA8 PPP1R9B CAMK2A NECAP1 YWHAG SORBS3 AKAP9 DHTKD1 UBN2 HEPACAM SCN9A GABRG3 SLC6A1 ALDH18A1 PPP2R1A PURA TTF1 LRSAM1 FARS2 MCCC1 S100B EFHC1 EIF4G1 NTNG1 SLITRK5 IMPA1 REEP2 MAPT BDNF CAMK2B VEZF1 GJC2 CNTN2 HCN1 NINL ITPKB GIGYF2 IL1B BCL11A RNF216 CHD7 MDH2 PER2 SCN3A CIC KCNT2 CHRNA3 CUL3 TMEM39B PRKN SCYL1 ATXN2 SAMD12 ZBTB20 BSCL2 ASPA KCNQ5 CACNA1E TNRC6A PLXNB1 TREX1 PRICKLE1 OPTN CPT1C BTRC ZFYVE27 PIK3R5 ARHGEF9 TNFRSF1A AFG2A TAF6 CAMK4 ASH1L ASCL1 PPP2R5D SEPSECS TBC1D31 ADCY3 SH3GL2 GPT2 MACROD2 MBOAT7 SPG21 TRIM2 COA7 TRAF7 GRIN1 SACS RET DPP6 DIP2B ADNP COL6A3 LMNA NRXN3 ACSL4 DPP10 GRIN2B MYO9B PLP1 GFAP ICA1 ATP2B2 GFPT1 HTRA2 SCFD1 STXBP1 SAE1 L1CAM ATP10A RAI1 SYNJ1 CLU PUS1 VWA3B TUBA4A SYNE1 SNX5 DRD5 RAB39B DSTYK MAGEL2 DOCK7 GNAI1 XK DLG3 TDP2 ERLIN2 ST3GAL3 SHANK2 TRPC3 MTMR2 ALDH7A1 EXOSC8 ABHD12 SNAP25 GRK3 EEF1A2 CD2AP KCNQ2 UNC79 AP5Z1 STAG1 APH1A LRRC4C SLC2A1 BTAF1 SLC25A22 BRAT1 BHLHE40 GNAO1 PHYH EPB41L1 UNC13A NBEA TCF7L2 CLCN4 FBXO7 MLC1 ZDHHC15 ATP6V1A SLC1A2 AP3B2 SNCA MEF2C MKX GABRD TRIM23 KAT2B CTTNBP2 NUP62 RBFOX1 IL1RAPL1 ELOVL7 GABRB3 TBL1XR1 EIF2B1 CUL7 CHRNB1 FIG4 SCP2 STXBP5 PGAP1 GRM1 ATM GABRG2 BAZ2B HSPA2 PRICKLE2 NAXE ELP4 FRMPD4 STN1 CNTNAP2 SLC9A9 CNR1 SLC9A6 TMEM163 ATL1 DDHD1 PLCB1 SETD2 SLC6A17 FGF12 VPS35 GAD1 APOE SHANK3 STK39 ISCU DOCK8 TNIK SLC1A3 SC5D GSK3B REEP1 ATP13A2 HTT GIGYF1 TANC2 NT5C2 INF2 SPARCL1 KMT5B KANK1 DISC1 DNM1 SPTLC2 SLC19A2 UBQLN2 LGI1 JAM3 ITPA MFSD2A KAT6A GCH1 B2M PREX1 GABRB2 NEXMIF SERPINI1 ZNF711 LRRK2 SCN8A PMP22 MYO5A GRIA3 FA2H HTR2A GNAL FGF14 FGFR2 CHD2 PPP3CA LITAF DLGAP1 CHRNB2 ZNF804A COMT TREM2 GNB4 PER3 TSC2 PRKAR1B KIRREL3 ROBO2 LRP4 VPS53 AHDC1 TUSC3 ANK2 ADAM22 TSEN15 EIF2B2 PDYN SLC38A10 CTSC CNOT3 RORB CGNL1 NAA15 GJB1 CACNA2D3 CDH13 KDM5C ST3GAL5 SLC25A12 ROGDI NTRK2 CYP2E1 UCHL1 LZTR1 CERT1 CILK1 CHRNA5 TM9SF4 SPTAN1 CHRNA2 KATNAL2 TRIP12 FERMT2 HERC2 COL13A1 RARS2 NTRK1 PSEN1 CEP41 ADA COLQ CACNG2 SLC12A5 TBCD PRNP GRIA1 APTX CHD8 ARHGEF6 IL6 TSPYL1 TMEM240 TSEN54 PARD3B CYP2U1 HARS1 KCNQ3 NDRG1 PRDM8 MED23 ATP8A2 GABRA2 ILF2 SOD1 PLPBP CACNB2 ADCY8 CELF4 SH3TC2 SBF1 THAP1 TMEM175 GLRB CCNF TNRC6B ARV1 BBS7 MAG CNTN5 ABI3 OPHN1 AMPD2 SLC9A1 IGHMBP2 EXT1 ATP1A2 OGFOD2 STX1B ADD3 SATB1 SNX14 DYNC1H1 MYT1L SLC13A5 GABRB1 SYT4 PAX6 HSPB1 HECTD4 MIB1 PHF8 JPH1 ZDHHC9 ANO3 ANK3 GABRA1 MICU3 DNAL4 FUS DRD1 CNKSR2 GPC4 RUSC2 CRY1 SCN2A NRXN1 MAP1A TPP1 ATP7A PIGG JPH3 RALGAPB UBR1 CCNG1 CHL1 CHCHD2 SYT2 ITPR1 PLXNA4 CLCN2 TET2 AQP4 CSF1R LINS1 GBA2 PMPCA HMGN1 KLHL15 NLGN1
Column: 13059_2020_2257_MOESM10_ESM.txt--Gene_Ensembl; 13059_2020_2257_MOESM10_ESM.txt--Gene_Name
Caption: which had been shown to be divergent in cortex [8] displayed significant divergence across **10**  Additional file 10: Table S9. Disease associated genes diverged from mouse

Genes (193): TMEM47 CDC42EP4 ACSS3 SNTA1 C16orf89 NKAIN3 HSDL2 BDH2 PLCD1 GPT2 SLC15A2 MAPKAPK3 TMT1A PLSCR4 PTPRZ1 ASRGL1 SMOX CASTOR1 PLTP BMPR1B GNA12 SASH1 TRPS1 BCL2 AGT LRIG1 BMP7 CYBRD1 AQP4 FADS2 PREX2 NFIA SUCLG2 SRI RAB31 AXL S1PR1 SLC4A4 HEPH SLC1A3 ARHGEF26 PRDM16 TLR4 NHERF1 SSPN CNN3 RIN2 PITPNC1 F3 SLC7A10 SLC39A12 KAT2B ELOVL2 TTYH1 AMOT KCNN3 SFXN5 AHCYL1 FGD6 ATP1A2 NPAS3 GLUD1 MGST1 MMP28 PAPLN PDLIM5 SLC44A2 PON2 TLCD1 GRAMD2B CLDN10 PALLD DOCK7 EYA2 STOM PBXIP1 MYO10 SLCO1C1 ABCA1 IL17RD FXYD1 EMX2 PMP2 ACSS1 RANBP3L GPAM ACAA2 BCAN RFX2 ATP13A4 RFX4 TNIK TGFB2 MAOA ALDH7A1 ADORA2B RHOBTB3 SLC25A18 GABRG1 GLI3 NEK6 FGF2 ALDH6A1 CABLES1 CPE MRO WLS FGFR3 FIBIN NR2E1 APCDD1 ADHFE1 MERTK NTSR2 NOTCH2 PON3 SLC7A11 ACOX2 EDNRB MLC1 TNS3 HSD17B6 SLC1A2 EZR ALDH2 ENTREP1 PPARA IRAG1 CST3 PAMR1 IL17RB PLEKHO2 SELENBP1 PPP1R3C EGFR STOX1 SOX9 ERLIN2 CRB1 GPR137B GJA1 ALDH1L1 BBOX1 NTRK2 GPC5 NADK2 PTN GJB6 DPY19L3 TIMP3 FAM167A PSD2 TRIP6 GLUD2 LIX1 RAB34 ACSBG1 FERMT2 SLC2A10 BAALC DTNA ITGA6 ADD3 SLC18B1 SPON1 GRAMD1C CYP4V2 S100A16 APPL2 LGR4 FAM107A SDC4 ACBD7 TST SERPINE2 ID4 TUBB2B TP53BP2 APOE EFEMP1 ANTXR1 CGNL1 NT5E ETNPPL FAT1 RHOJ GLUL HADHB CHDH POFUT3 NDRG2 YAP1 ATP1B2
Column: 13059_2020_2257_MOESM12_ESM.xls-Human_geneLists-Coexpression_Kelley_Astrocyte
Caption: each cell type, having derived cell-type markers from independent (“Methods and materials”; Additional file **12**)  Additional file 12: Table S11. Cell type marker lists used in analyses

Genes (808): BTBD9 MTMR14 TNFRSF10A CLEC9A RPS14 BNIP3 ARHGDIB UBAC2 ACTG1 KLF12 GNG2 KLF6 INPP5D CAMTA1 TMSB10 CEND1 LPCAT2 NPTXR MORC1 NLRP4 ZNF483 NRG3 AOAH KLHL6 CFL1 MSR1 IL1B TMEM178B ST8SIA3 LILRB1 LPXN MX2 TLR2 PRDM1 LY75 LAMA2 DYNC2H1 HS6ST3 KCNIP4 GOLGA8B UNC79 XKR4 SGCD DSCAM VAV1 SPON1 DPY19L1 RILPL2 GREB1L TMSB4X ITGB5 NWD2 SPRY1 RASL11A BCKDHB APBB1IP RPL30 VASP NLRP3 CCL7 MAP2K3 NCKAP1L HERPUD1 RDX PLPP3 RPS12 OLFML3 RBMS3 MIF4GD TRAF3IP3 TLR7 IER3 SIK1 PSMB8 S100A11 LIMS3 TNF NEFL P2RY12 HLA-DPB1 TLR6 ETV5 ALOX5AP SLCO2B1 ADAP2 FYB1 RPS28 KCNC2 GYPC ICAM1 STK33 FCER1G NEU1 PTEN GRIN2B KCNH8 PMAIP1 LST1 RAB32 ORMDL2 RNF144B JDP2 PRKG1 PFN1 STMN3 SCAI NEGR1 SHC1 RANBP17 CTSS LHFPL2 SFT2D2 RNF122 NKAIN2 TOMM20 SH2B3 SPATS2L SIGLEC9 FAM217B CASP5 TAL1 IL10 ZFP36 OAS1 TMEM232 RAB20 TREM2 TTLL11 PRKCE MAP2 CTNND1 PCLO HCLS1 G0S2 CSF1R PI4KA MMRN1 MRTFB SEC61G IL4R OLR1 GABRD CYRIA MAFF RAPGEF5 PLCB1 IL13RA1 PDLIM5 MAP3K5 PSME2 ENC1 CHRM2 FOSB IRF8 TIMELESS BAIAP2 LAPTM5 C3 C11orf87 NAP1L1 SYNPO2L KCNQ3 RBM47 PLCG2 RPS4X PDK4 AAK1 STX4 PTMA HAUS8 MYOF RPS11 SORCS2 NFKBIA MORF4L1 RP2 PCP4 DPP10 PTBP1 TES ACACB NOS1 RNF149 HSPA6 NLRC5 POC1B-GALNT4 NFKB1 TIPE2 CHSY3 STOX2 SF3B4 NFKBIE GABARAP CNR1 TLK1 CDK5R1 CCR2 SYN3 ANKS1B GAP43 PRKAR1B NAP1L3 RORB TIPE3 MB21D2 SPRY2 TOP6BL GRIN1 IL18 KSR2 PLSCR1 GAB3 HPSE2 KCND3 CYFIP1 IER2 RAB34 LPAR5 MYD88 CD14 ASPNAT CLASP2 VAMP8 PLEKHO2 LDLR TMEM108 GMFG INPPL1 C2CD5 FCGR1A SRRM3 NAP1L2 KCNN2 MSN TSPYL1 HLA-DPA1 RFC2 RGS18 SLC2A14 RPS17 SLC35F3 RNASE2 KLHL32 LY75-CD302 PRKD1 MAN2B1 STRBP CUX1 CNTNAP2 TSPO CD33 INPP5F CCDC30 RASSF1 DLGAP2 PDE7B GALNT18 RPL15 TNFRSF1B UCP2 CHD5 TRIM34 RGS10 MX1 IL10RA GRIN3A GLUL SLIT1 LRBA BRINP2 OLFML2B STK17B PNP THEMIS WDR77 KANSL1 TBXAS1 PLCB2 TMEM156 OSBP2 NEDD9 C1QC RFX4 ERC2 ARPP21 PSME1 MAMDC2 SIGLEC10 FOS TNFAIP3 SELL PTPRC SYTL3 CD37 SIRPA FIGN SAMD12 STARD8 HS3ST5 MGST2 MACROD2 CYTL1 DAB1 FPR3 MS4A4E GLA IRF5 PFDN5 IFI30 DMD DYNC2I1 AIF1 PLVAP ZNF217 NUDT3 BASP1 PCSK1 MERTK LGALS9 TGFBR1 GDI1 FUT9 GRM7 SRGAP2 GBP2 LYN GNG7 TEP1 SYNPO2 MAN1A2 LYZ RGS7 ATP2A2 PIEZO1 HM13 SRGAP2C TGFBR2 IGSF6 RPS16 SIGLEC14 RPS27 SCN8A RPL23 MMP19 TSPYL2 LY86 HLA-DMA GRIN2A RNASE6 ARL4C NR4A3 GPRC5B PDCD1LG2 SH3RF3 PLK3 PRR16 COL24A1 CDC14B CACNA1E GPR65 CAMK1D HLA-E GCC1 LILRA2 TOR3A RNF167 PARVG CRACDL TGIF1 INHBA DACH1 AKAP6 PLBD1 BLNK SESN2 SAMSN1 IL6R CPNE4 FOLR2 GLIPR1 SCG2 SLC35F1 SLC1A5 TAFA1 MPEG1 REL MILR1 MRPL14 EIF1 PPP1R3B FPR1 RASGEF1B SEZ6L2 PIM1 KCNIP1 CALM1 SLA AGBL4 TAGLN2 OSBPL1A MAP7D2 TENM3 GPR34 ITPRIP SIGLEC8 ZNF367 RPS20 GRINA CD74 STX11 CPE GPR183 TGFBI LSAMP CNKSR2 KLF4 RUNX1 MTURN PPIF ITGAX CX3CR1 SLC25A37 VSIG4 TYROBP STK10 NALF1 GRID1 ARHGEF26 PDGFB ATL1 TAGAP PIK3CG SLC11A1 LRRTM4 DAPK1 CASP1 GPN1 CXCL16 RELB GNB4 CLSTN1 TMEM176A OTUD1 TLR1 ALDH1L1 MS4A4A SLC2A5 ADORA3 HCST ROBO2 SERPINA1 MYLIP KCTD16 ITGAM P2RX7 SASH3 SORL1 RASSF5 SERPINB9 TREM1 PCDH12 HK2 SLIT3 VPS13A LUZP2 TNFSF8 PELI1 IL1RAPL2 XBP1 FRRS1L LPAR6 MYO1E MYT1L LAT2 TNFSF18 TMEM119 HLA-B SMAP2 RYR2 HPSE IL3RA SLC22A10 IL6 RALYL DYNC1H1 RASGRP1 TNFRSF10B NR4A2 PLCXD3 TP53 MYL12A SRGN DOCK8 TNFRSF10D RPL29 GOLGA8A LGMN EVL RPL11 EFNA5 PLXNA4 TAFA2 CD53 HLA-DQA2 SYK PDE2A TRIM22 NCF2 MAGI2 LIPA NKX3-1 FRMD5 PYCARD TRIB1 RASAL3 LRRK2 WASF2 GRM8 TLR3 PBX1 TMBIM1 CACNB4 SLC24A3 RHOJ C1QB SCAMP5 DHRS9 HLA-DRA PTPN13 SHMT1 PILRA MCL1 RXFP1 ZNF804B CCSER1 SAT1 SLC6A17 NDRG1 PPIA PDE3A DCC SERTAD1 SLC50A1 DOK6 KCTD12 FCGR3A SHISA9 CERS6 SUCNR1 TLN2 NFKBIZ PLIN2 FLRT2 GALNT4 EXT1 TSPYL4 SCIMP ITGA5 IKZF1 PTPN6 PARP15 RHOH RNASE1 NFIL3 PRAM1 CCL13 SLC39A10 PTCHD4 PIK3AP1 TLN1 UQCRH SGIP1 KCTD5 LAIR2 RPL38 SCIN PLD5 ANO5 SPAG6 CSRNP3 GPC6 ARNT2 NFKBID RIMS2 PAQR5 PRRG4 LIPG CCL18 SCARF1 TMCC3 MOB3C HAVCR2 ICOSLG TRIM27 ALOX5 RCAN2 PLEK NELL2 RPL17 MYL6 B4GAT1 MYO5A NTNG2 PSMB9 KYNU MNDA LCP1 GAL3ST4 LAMP2 RGS6 RPS18 SIGLEC1 JMJD6 MLLT3 PHF13 MAFB DYNLL2 PCDH9 HLA-DRB1 ITGB2 CAPG SCAMP2 SUSD3 MS4A7 LPCAT4 PPIB MGAT4C ADAM28 KCNK13 PPM1M FOSL1 SLC39A1 BCL2 PRNP ST3GAL1 HMOX1 LRRC8B TPT1 HLA-DOA C1QA GNA13 UBC NR4A1 TLNRD1 DZIP3 RAD9A IL1A ANKRD36B PLAUR PLAAT3 EBI3 RPS15A LINGO2 CRB1 SLC7A7 XIRP1 PTBP2 CYTH4 MCTP1 RFX2 LHFPL3 SPTLC3 PNMA2 PIK3R5 MRC1 LAMTOR1 ZBTB18 MYC RPS8 STING1 PPP1R18 LGALS9B SELPLG PPM1E HLA-C KCNQ5 IFNGR1 IER5 CYBB LITAF IL1RAP PILRB LAIR1 SLC8A1 PPP1R15B CYBA TMEM107 GPR84 MS4A6A THBD SFXN2 LILRA1 CDH10 LCP2 EID1 RYR3 RASGRP4 CD86 PTGS2 SGK1 RGS1 KCTD8 CD68 WDR91 CSMD1 STARD4 PTAFR ST6GAL1 NR2F1 NAGA HBEGF SERPINE1 SRGAP3 IRAK2 KCNH7 LRRTM3 RNASEK RPL37A CMTM7 PLA2G4A HSPA1A SASH1 SLC2A3 TMEM176B KCNQ1 RHBDF2 KCNA2 ITGAL CREG2 NBEA MTHFD2 SOCS6 NPTX1 PTGER4 SV2B GABRG3 ATP6AP2 LILRB4 RPL18 OPCML TMEM106A WDFY4 PAG1 MFSD1 MAP3K8 VWC2L FMN1 PDZRN3 NEDD8 LOC102724428 HLA-DMB SIPA1L1 HSPA1B RPLP2 KANSL1L IRAK3 LY96 KBTBD8 RASSF2 H2BC18 PTPRT PLAU FOCAD TPPP PRKCH PSAP CD84 ACY3 LYVE1 MMP2 HPGDS CCR1 SCG3 TLR10 KLF2 COXFA4 PJA2 PTGS1 SPP1 MYO1F NTRK3 TRIM38 PPP1R15A WWC1 PXDC1 FHIT RGS2 RNASET2 GRM3 DUSP10 ATXN7L3B HS3ST4 UNC5C ARL15 TSHZ2 DSCAML1 SLC15A3 GADD45B P2RY13 TOX TMEM236 TCEAL2 CCK EML6 SLC10A1 IQCJ-SCHIP1 KCNB2 COL5A2
Column: 13059_2020_2257_MOESM12_ESM.xls-Human_geneLists-Coexpression_Kelley_Microglia
Caption: each cell type, having derived cell-type markers from independent (“Methods and materials”; Additional file **12**)  Additional file 12: Table S11. Cell type marker lists used in analyses

Genes (775): SERPINI1 NDUFS2 REEP5 PHYHIP RTN3 BMPER EXOC4 LONRF2 CNTN5 KHDRBS3 ADGRB3 TMOD2 STXBP5 CTNNAL1 HSPH1 TOMM20 FAM168B VAT1 ADAM23 TRIM23 MARCHF1 PCDH7 SLC2A13 PRDM2 NEK10 NKIRAS1 FBXL16 MICAL2 SORBS2 RPL23 MAP1A SCN2A GUCY1A2 NAP1L2 ELOVL5 GDA THRB ALDOA ENG YWHAZ ATCAY NRXN1 MIPOL1 BEX2 AFG3L2 ANK2 PPM1L ITM2C MEIS2 MAPK1 LRRFIP1 PRICKLE1 CAMK2N1 BRAF NYAP2 CNKSR2 PIK3R1 KCNT2 UNC13A SYT11 FGD2 PRKCB REEP1 UNC13C SCRN1 SOD1 SYNPR KIAA0513 RPS28 GABRA4 RASGRF2 FRMD4A PFN2 ICA1L ZNF804A TSPAN7 FOXP1 RTN4 KIRREL3 GRM5 CACNA1C RPLP1 MAPK9 GHITM MARK1 EPB41L4A MLIP CAB39 GRIN2B GALNT14 SETBP1 EXTL2 SYNPO2 RPS15 RNF6 DCLK1 ITM2B ZNF385B RHOT1 DMXL2 UNC5D GABRB3 ETS1 C8orf34 AAGAB PKNOX2 CDH2 FRMPD4 SRD5A1 B4GALT6 PDE1C CTSB ANO3 UBL5 PTPRG FBXL2 CACNA2D3 RBMS1 ZCCHC24 CSMD3 RAB6B VPS35 SUSD4 SPARCL1 ACP1 SEMA6D RPL35 BICD1 MAPK4 SGIP1 SLC39A11 SHANK2 CELF2 RAB3C RSRP1 CAPRIN1 MARCHF6 FEZ1 GABRG2 CBLN2 ASAP1 DIP2A PCDH17 NCAM2 CTTNBP2 SNRPN NTNG1 KCNH1 EXOC6 PCDH10 RHBDF2 CNR1 PDZD2 ELAVL4 CCDC3 STMN1 AKAP11 ANKRD13C MAP2K1 CDKN1A FHOD3 BDP1 SMIM43 TSR2 PDZRN3 KCNAB2 CAMK1D GPRASP2 PJA2 CACNA1A HNRNPDL NPTN CNTNAP5 NETO2 SV2A SNED1 CNTN3 ARPP19 ATP2A2 TUBB2A SLIT2 BLTP1 CALCOCO2 CPNE5 PDE1A PTPRN2 ANKRD17 DGKZ GABARAPL1 UBE2V2 SIK2 SH3BGRL ARL6IP5 KCTD1 MAP9 VGLL4 FCGR3A TP53INP2 ATP6V0B NECAB1 LAMB2 GLS SNTG1 PNMA8A CABP1 PEA15 MTCH1 SUB1 GALNT17 BMERB1 FAM168A ATRN GAD2 CADPS LMBR1 NLGN4Y DCAF6 SPTLC3 SPATS2 MYRIP GRIK3 LAMA4 MPRIP NR4A2 FCER1G KCNMA1 SLC24A2 SLC30A5 KLHL5 CTNNB1 GABBR2 PI4KA PTPRD PPP3CB CLVS1 SYN2 RNF144A TRMT112 CDH9 CLTC ADAMTS17 METAP1 COX4I1 WBP2 YWHAH REEP2 PAM BTBD1 ABR AHI1 GOT1 STXBP1 SPOCK1 CLSTN2 RBFOX2 UQCRB TMEM156 SSX2IP KIAA1217 KIF1A MYO1B NAPG ABI2 SCN3A ABLIM2 AEBP2 NAPB SYT16 DIP2B TPM1 APP CDC50A UCHL1 ILDR2 PPP4R4 RNF11 SLC25A40 BRMS1L CKB APBB1 NR3C2 AAK1 SNCA LRFN2 DLGAP1 PDE4D NRSN1 CHM RFTN1 LINGO1 PRKCE EFR3A COX6C HSPA12A SORCS3 NPAS2 CHN1 FARS2 FAXC FAM81A CAMK2D TTC39C BAALC ATP1A1 PRICKLE2 PPFIA2 ACTR2 SGCD WDR47 GAD1 CORO6 AUTS2 USP6NL EIF4A2 SLC44A5 NRG1 RALGPS1 ALCAM CYRIA SLC30A9 IPO5 GABRA1 AFF1 WDR83OS MMP16 FOXP2 RPS6 PEX5L AIG1 UNC79 LRRC4C TRPC3 UBQLN1 LRFN5 PDE10A FAU ADD2 UBE2W PACSIN1 CPLX2 SLF1 TRIM44 SV2B DMTN MYH10 DGKB DNAJC6 WASL SLC2A5 FERMT3 BIN2 RTN1 RNF157 NDUFA1 SCAMP1 TPST1 NR3C1 SUCLA2 AFF3 RGS12 TMEM132B SEPTIN7 CAMKV MAP7D2 CLU SYNJ1 OPA1 SRPK2 TAGLN3 GUK1 GRIA4 SH3GL2 WDR77 UNC80 PCMT1 IDH3A ZDHHC9 ZNF385D ELL2 CDH22 RIMS1 STXBP5L ATP6V1D UBE2E3 HOMER1 MDGA2 DIAPH2 UBC DLC1 RAB3B GRIP1 HS3ST2 HCN1 PRKACB TENM2 SLC6A15 CNTNAP2 ACSL3 PPA2 DLG2 GABRA2 CSMD2 TSPYL1 SLC16A14 RNF187 KIF5C NLGN4X CMAS INPP4A CLSTN3 PDE8B NSF CALM1 PREPL ARHGAP26 SARAF KCNJ6 MGAT5 LMO4 TMEM123 ARL1 THY1 FAM13A EPHA5 ATP2B2 TSHZ3 HYCC2 FERRY3 CCDC136 ATP2C1 PLAGL1 ATP6V1A HPCAL1 RASA2 CADM3 KIF3C TMEM108 INA GRIA3 ANKRD30BL FTH1 NTRK3 SCN3B RASGEF1C GRIK4 ITPR1 ZNF365 ELMOD1 HTR2C APLP2 MBOAT2 LRRN2 CLASP2 G3BP2 RPL32 CPLX1 PAK1 DCLK2 CDC40 PGM2L1 KIF5A NNT CAMK2G TUBA1B FRAS1 GCC2 TUBA4A NDST3 CAP2 ETS2 PLK2 PLEKHB2 AP3M2 ATXN1 LRRK1 GARNL3 VAMP8 SHC3 ATP1B1 BRINP3 SCG5 WDR17 RAD9A IQSEC1 SATB2 RAP1GDS1 MAP2K4 ATP2B1 RPL35A XKR6 SEC23A PPP2CA RIT2 LRPPRC MOCS2 CLCN4 PLCH1 FAIM2 MGST3 TMEM178A CLTA RGS4 TMEFF2 SLC4A10 SEPTIN11 GDAP1 BCL11A TYMS OLFM1 TRERF1 PLEKHH2 NDUFA10 ZNF488 ITPR2 TESPA1 PTPRK SRP14 RAB6A NAPEPLD ARHGEF6 CALM3 MED13L RAC1 FMN2 TANC2 ZNF91 COX5B MTUS2 SOCS6 EGR1 SLC25A12 RNF145 STRBP FCGR1A SPAG16 DYNC1I1 KCNB1 GPRASP3 ZMAT4 GFOD1 RPS24 PTK2B ENSA CDH8 COX7C SYT4 BEX1 LDB2 ZNF704 TRAPPC6B HS6ST2 AK5 NDRG1 SYTL2 EIF4G3 SKP1 HTR1E UGT8 GULP1 NDUFAF4 DIRAS2 ADARB1 CNTN4 SEMA3E NDFIP1 LARP1B ATAD1 UBE3C BLTP3B GHR MAP1B PCSK2 CELF5 RPS27A HNRNPA2B1 ADAMTS19 DGKI USP22 SDK1 MAP2 TRPM2 RPS6KC1 ATP6V1B2 VSNL1 SLC30A3 PARM1 FAT3 KLC1 FARP1 MFSD6 POSTN TMEM160 TUBA1A FGF12 PTPN13 RIMS3 LMTK2 CIT BICC1 KIF21A FCGBP RAB2A BSN GPR158 GRIA1 CHRM3 RALGPS2 MORF4L2 MAPRE2 ZFYVE28 TMEM132D CCL18 DOCK4 PTPRR RPS8 CDH12 TERF2IP SNAP25 ASTN2 ADCY1 UBL3 C1orf115 CACNB2 GABRB2 RPL37 SORL1 NFIB MAGI1 ENOX1 RAP1GAP2 OPTN NTRK2 NRN1 DNAH6 SLC38A11 TFEC CNRIP1 IQCJ-SCHIP1 PDP1 SOX5 PITPNA KIF3A DPP6 LMO7 ATXN10 BCL11B ADGRL2 PHACTR2 MCTP2 RPS14 EXPH5 CAND1 MTMR4 CACNA1B TRIM59 CLMN SNAP91 SERPINE2 ATP6V1E1 YWHAB YWHAG OXR1 NELL1 NLGN1 KIAA0319 CSGALNACT1 KCNC2 TNFSF9 SCN1A BMPR2 TRIM37 RAPGEF5 SLC12A5 HIVEP3 CTDSPL TMEM130 RNMT ROBO3 HINT1 OLFM3 PLEKHA6 RTF1 CACNG8 KCNH3 HNRNPK TENM4 MCHR2 NETO1 HSP90B1 CACNA2D1 CHL1 GRIA2 SSBP3 ASTN1 FAM20B NDUFV1 RNF175 NRCAM ARF1 ZFP36L1 CHD5 CEP112 FCGR2A PID1 ATP8A2 WDFY3 UBB RPL13 GUCY1B1 PIK3CB CCNI SULT4A1 ROCK2 LRRC28 GLRB ZFPM2 SEPTIN8 PFDN5 GABRB1 FCAR BLCAP GNAL TACC1 USP25 PACRG TMEM232 MED12L KCNH5 XPO7 GPCPD1 RPL21 SCN8A PLCL2 DENND5B ARGLU1 SERINC3 CDH13 KCNMB4 RPL27 SYBU CA10 SOBP SPTBN1 NRGN GSG1L FGL2 CCL13 SSBP2 NCEH1 ARHGAP32 KIFC2 PTPRO EPHA4 KALRN STAU2 MOAP1 VAV3 DSTN RAB11FIP4 PDZRN4 BACH1 APBA1 STXBP6 PPP3CA OXCT1 TSNAX SYT1 ATRNL1 FCGR2B NREP ZFP36 ST6GALNAC5 ACTR3B LRP1B RPL13A
Column: 13059_2020_2257_MOESM12_ESM.xls-Human_geneLists-Coexpression_Kelley_Neuron
Caption: each cell type, having derived cell-type markers from independent (“Methods and materials”; Additional file **12**)  Additional file 12: Table S11. Cell type marker lists used in analyses

Genes (770): OSBPL1A NPAS3 ATP6V1B2 WNK2 EVL PLXNA4 LAMP2 KCNH8 ZNF385B NETO1 ASTN1 SLC9A9 ETV6 TJAP1 SHISA8 TRPC3 SCLT1 CLVS1 MAN1A1 CRH SPOCK1 TMTC4 HSP90B1 TSPAN7 TMEM108 NTNG1 RGS7BP PITPNC1 CACNA1C CNKSR3 CLIC4 ZFP36 EML6 GRIP1 ZNF483 LRP1B ITGA2 MGAT5 ZEB2 DLX1 SNTG1 CREB5 ANKH CHST11 CNTNAP5 RAB6B SYN3 FAM107B ZMAT4 SPATS2L FGFR2 MARCHF6 CHSY3 BACE1 ZNF536 GABBR1 UBASH3B ADARB2 GFOD1 CAMK2D NPC1 DPP10 RYR3 PLCXD3 ENO2 OXR1 TMEM132B SCN1A SLC2A13 PLD1 CELF5 TMTC2 SLC12A2 VAMP3 NLGN1 SDK1 SORCS3 FLRT2 FBXO7 PPM1K ELOVL1 HMBOX1 PRKCA CD9 CTNNA1 SCAI CAMK2N1 ARHGEF37 PACC1 NRIP3 ACER3 TMEM63A GALNT13 NAV2 UNC13C SRGAP1 NAP1L3 CADM2 EYA4 NFIB EFS GRIK3 CALB2 TMX2 CNTN2 CMTM5 TMCC3 TENM4 SPHKAP FEZ1 NETO2 CSMD1 GRIA4 OPALIN HS3ST5 SERINC1 SMYD3 TPI1 CLMN GRID1 ELAVL4 AFF3 CDH13 RCAN2 FA2H CNTN4 XKR4 CCSER1 CDH19 UPP1 FMN1 MARCHF4 CPPED1 PDE1C HSD17B12 FAM135B G3BP2 SCG2 SOX8 WDR77 TF HECTD2 NDST3 CAMKV BACH1 PRELID2 NBEA TSPYL2 SLC35F4 PLPPR1 MYRF AKAP6 DLGAP2 KIT SLC39A1 SYNJ2 MAP3K5 GNG4 SLC35F1 TGFA CBR1 NEGR1 PLEKHG3 PRR16 KCNMA1 CNTNAP4 KCNJ6 GRM5 PLOD3 ABTB3 GPC6 RNF125 SLCO3A1 ADK TMEM176B PXK RNF130 PRKCB SOX10 DYNLL2 IGSF11 ZDHHC9 SIPA1L1 CNDP1 TENM3 APP SH3GL3 ESRRG GABRD ZEB1 CACNB2 HSPA2 RTF1 GABRG3 PENK LRP8 SLC45A3 TGFB3 WIF1 LPCAT4 LUZP1 EPHA5 ANKRD36C SEMA3C WASF1 CD22 NR2F2 ACTG1 NPTXR SETBP1 CPM CDH8 LRRTM4 TMEM38B RGS7 PDE8A PRKCE RHBDL2 PRR5L GNAL AGPAT4 SLC38A1 RBP7 FUT9 CCK COL4A5 LSAMP SLC4A10 MYT1L KCNH1 CCDC88A ADAMTSL3 KHDRBS2 MAP7D2 DOK6 SINHCAF KAZN CLDN11 SPARCL1 THSD7B DCC ABCA2 LHFPL3 DSCAML1 ARID5B ROBO2 TOX SNED1 METTL15 RPL37A PKNOX2 BEND6 ASPA PCSK6 ABCA8 RDX AUH MMP16 BOK ZNF804B PACS2 DAPK1 AIG1 TSHZ2 GRM7 NCAM1 C10orf90 PREPL ZNF638 PCDH10 NXPH2 BRINP2 LUZP2 ATG7 TTYH2 MAPK4 CALM3 PTPRN2 MAFB CPLX2 SHISA9 THY1 RASA1 SEMA3B PIP4K2A SLC35D2 RNF157 PGM2L1 UNC5C CDK18 SPTAN1 PHACTR1 FRAS1 CLCA4 VWC2 CPLX1 NDRG1 CHRNA7 CXCL1 RUMY2 WIPF1 MTSS1 CORO6 KCNC2 ATCAY TUBB2A LRFN5 MAML3 MYO1E KCNIP4 CYB5R2 CERS2 PELI1 SUPT3H PLCE1 NPTN UST FSTL5 SYNPR SPOCK3 SLC5A11 TAFA5 CLSTN2 LDHB TMEFF2 RNF180 ABI1 RGS12 SHISA6 KCNB2 TNFAIP3 CLIP4 SGCZ PRRG1 HOOK3 ARNT2 RNF175 PLCB1 TMEM144 SHC4 DBNDD2 CNTN5 MPPED1 FNTA THRB CSRNP3 ABR CA14 EDIL3 C8orf34 LDB3 JAM3 NCOA2 TIMM8B HECW2 DOCK10 FAM124A SGCD SLC31A2 SLC8A1 TRPM6 EVI2A PPFIBP1 PDE7B BACH2 ADAMTS4 HPSE2 EXT1 KCNJ2 SYT14 KIRREL3 C21orf91 ERC2 EML4 PTPRT TERF2IP ADCY1 CACNB4 MAF KIF13B FRRS1L COL5A2 THBS2 GSN SLC6A1 GRM8 SIRT2 PTPN13 GRIN2B SV2A SCAMP5 NPAS2 INPP5F ARL15 CACNA1D KCTD16 SLC44A5 RASAL2 GAD2 TMEM87A HCN1 ADCY8 PPIP5K2 PCP4 SH3TC2 ENTPD3 RPS6KA3 CADPS MGAT4C DAB1 SEMA6D GIT2 RTKN FOLH1 ADAMTS19 ADAMTS17 GAL3ST1 NTRK2 ANO4 L3MBTL4 CACNA2D3 COXFA4 P2RX7 ABAT CYRIA KCND3 NLGN4Y MLLT3 VWC2L MDGA2 PIEZO2 CACNA2D1 PLLP GLDN RHOU ZNHIT1 CDR2 CTTNBP2 CLTC AFAP1 MAGI1 TMC7 HIP1 KCNIP1 GRIN2A SHC3 DLGAP1 KCNQ5 SLC25A13 CLEC7A PSEN1 SPAG16 ZNF608 PPP1R14A SCN3A PHYHIPL MACROD2 CARNS1 GAPDH RAB3B TMEM132C TMSB4X LINGO2 PTCHD4 UCHL1 CXCL14 GPR158 GABRB2 RALGAPA2 TMEM232 TMEM130 RIMS2 FAXDC2 SLC44A1 DMD CA8 MED13L GALNT6 SGK2 RASGRF2 SEPTIN10 MPHOSPH8 SEMA6A TENM2 ERBB3 ABLIM2 PTPRJ GRIK1 MYO1D BLTP1 BMERB1 DGKB CEP112 LIPA ALK PCLO MYRIP PTPRO PCDH15 SSR4 PHLDB1 RYR1 CAMTA1 ST18 NELL1 MAP9 ATP1A1 ITPR1 GRID2 GPR37 ROBO1 SUSD4 TLN2 CUX2 NINJ2 NMNAT2 LIN7A LARP1 SCN8A TCF4 MARCKSL1 SRRM4 TIAM1 THTPA PNMA2 SERPINI1 PLP1 RGS6 VRK2 UNC5D KCNT2 SOCS3 CAMKK2 KCNJ3 DSCAM GRIA1 NRXN1 CAPN3 ZNF846 OPCML MAP6D1 RASSF2 PDXK GJC2 CLDND1 GRIN1 HHIP MOG HTR1E LITAF ARL4C SYN2 TFEB PLA2G4A MCTP1 SHANK2 FREM1 NR3C2 SAMD12 IL1RAPL1 PID1 TTN LCORL CACNA1A TPST1 NRG1 MAG AK5 BICD1 NKAIN3 LRRTM3 MAP7 MAN2A1 GRIK2 PRKG1 SLC24A3 CNP LONRF2 RFFL MOB1B SST SORBS2 LRRN3 RUMY1 GPR155 RNF13 CACNA1E ZNF804A NRP1 LRRC8B NYAP2 ST8SIA1 PRICKLE2 TMEM98 RANBP17 TAC3 KCNAB1 RASGRP3 CAP2 UGT8 DOCK5 MYOF LRRC4C NRG3 MAGED1 NCAM2 BLCAP CDH12 COL9A2 KIF21A ARHGEF3 WDR83OS SEZ6L2 ZYG11B PRR18 CACNA1B SNX1 EGFR CERS6 COG5 PRNP CA2 RYR2 BCL2 PCDH7 AEBP2 TNIK TAFA2 RNASE1 PPM1E GABBR2 C1orf198 NEK3 CACNG8 NTRK3 MCC IL1RAPL2 CDH4 PIK3C2B PAM ABHD17B ANLN GABRB1 VEZF1 MVB12B NECAB1 GARNL3 ALDOA GPRC5B MAML2 SLIT2 FBXL7 KLK6 GALNTL6 FRYL MBOAT2 FMNL2 BTBD16 PJA2 PTPRM GLTP YWHAB CCP110 SYPL1 COL25A1 NASP GRIN3A TCEAL2 ANKRD30BL NAP1L1 TMEM178B CACNG2 CDC42EP1 CALN1 PMP22 CSMD3 RBMS3 KCNH7 GPR137C PLAAT3 AP1S2 PARM1 NF1 SEMA4D SCG5 VIP ANKRD55 PEDS1 TMEM132D TUBA1A ALCAM RPS12 MARCHF1 PLD5 PRMT8 ADIPOR2 NHS GULP1 ZNF292 GAB1 NKX6-2 FRMPD4 CD53 ITSN1 DNER CNTNAP2 SPP1 RHOG PRKD1 GJB1 STXBP6 SH3KBP1 FAM110B SH3RF3 NDE1 MAN1A2 SYNGR2 MERTK TMEM125 PDZRN4 GNPTAB RNF150 QDPR PDE4B SLC6A17 CCL13 TLK1 GPHN FARP1 CCL18 SPTBN4 TMC6 AUTS2 H4C7 USP54 ARHGAP20 SSBP2 QKI ERBB4 AFF2 FRMD4A ASTN2 ENPP2 SLCO1A2 HS6ST3 KCNQ3 PREX1 MAP1A CLVS2 PTPRG SRRM3 SLC48A1 PPFIBP2 RELN DENND5B KIF26B ATP1B1 GOLIM4 RNPC3 KCNH5 MINDY1 FOXG1 PDGFD ZNF385D EFHD1 RAB3C SLAIN1 UBL5 MAL VSNL1
Column: 13059_2020_2257_MOESM12_ESM.xls-Human_geneLists-Coexpression_Kelley_Oligodendrocyte
Caption: each cell type, having derived cell-type markers from independent (“Methods and materials”; Additional file **12**)  Additional file 12: Table S11. Cell type marker lists used in analyses

Genes (261): DACH1 LSAMP PREX1 ST6GALNAC3 ZHX3 GRIA1 FAT3 INPP4B TRPS1 ADRA1A MAML2 SLC1A3 SOX6 GABRB1 PTPN5 F2RL1 CAMK2G NCAM1 TNIK MMD2 PPM1E NRG3 AHI1 ANK2 RERG SLC38A1 NOS1AP UGGT2 ETS2 ITM2C PARD3 KIDINS220 ADGRL3 MEGF9 ADCY8 GARNL3 THRB SIRT2 ADGRB3 DCLK2 FEZ1 SRGAP1 SORBS1 CNTNAP1 PDZD2 FGFR3 ELMOD1 CTNND2 NHSL1 DGKG RFTN2 CPE FMN2 NSG1 RAPGEF2 NTM GABRA2 ADCY2 RTN3 HLF RPS6KA2 KLHL5 ZBTB16 GREB1L F11R KIAA1549L OTULINL SLAIN1 HS6ST3 TNR PBX3 LAMA2 ATP10B PTGDS PCSK6 SGK1 PTPRZ1 ZMAT1 MSI2 ANKRD36 FAM53C ERBB4 SPOCK3 HSPA8 WSB1 UPP2 ALDH1A1 SLC22A15 EMD NAV1 PITPNC1 TTYH1 SORCS1 CPQ BEX1 PPP2R2B FHOD3 BMPR1B CABLES1 REPS1 ANKDD1A FBXW7 NPAS3 ASIC2 DTNA FYN KCNT2 LRRC63 APC SCD5 TENM2 HHIP TAOK3 LGI4 SLC35F1 ADAMTSL1 STARD13 MACF1 CTNNA3 NAV2 DMD DCLK1 CNTN6 SEPTIN4 PARD3B PHYHIPL NRCAM OCIAD1 TMEM108 PLPPR1 PTN TRIM37 ARHGEF28 NCKAP5 CDH20 PDE4B ELL2 ZEB2 SAMD4A SMTN SPARCL1 PRKCA VRK2 ADAMTSL3 SPATA6 GPC5 ARHGAP21 SNED1 LAMA4 TMTC1 TRPM3 PRKD1 RGS20 CEP126 NCAM2 XYLT1 TJP2 RPL34 PAX3 GRM5 PSD3 CDH4 SLC39A11 ITM2B GRM3 GALNT18 ZKSCAN1 ANTXR1 GRIA4 PDE4D HIF3A CHL1 ZBTB20 ESRRG NAALADL2 MCC BEX2 SFT2D2 LGR6 FNBP1L SOX5 PHLPP1 FRRS1L TCF7L2 EPSTI1 PLEKHH2 EIF4G2 MGAT4C LIFR MT3 KIAA1217 SARAF GLIS3 CYTH1 LRRTM4 ARHGAP31 ST3GAL6 SCN1A BAZ2B ITPR2 SASH1 PDZRN4 GRIK4 SLC4A4 DST WDR49 APBB2 NCOA1 TNS3 QKI FGFR2 F13A1 AKAP6 GLRB VAT1L IQSEC1 GPM6A LRP1B SLC12A5 NDRG2 ATP1A2 CACHD1 GPC6 FAIM2 PREX2 PALS2 PTPRM GABRG3 PCSK5 PRKAR1A ARAP2 COLEC12 TECPR2 RYR3 GPM6B RUNDC3A SFXN5 MYO6 SEMA3B COL23A1 MKLN1 ETV3 PIK3C2A PCDH9 GRID2 MAPK10 WWOX JAM3 MBOAT2 KCNMB4 SLC1A2 MAGI2 GRID1 ST8SIA5 LRP2 DOCK10 CACNB2 GABBR1 ZNF423 STK32A YWHAE
Column: 13059_2020_2257_MOESM12_ESM.xls-Human_geneLists-SingleCell_Lake_cbl_Astrocyte
Caption: each cell type, having derived cell-type markers from independent (“Methods and materials”; Additional file **12**)  Additional file 12: Table S11. Cell type marker lists used in analyses

Paper: PMC7844938 (part 1 of 3)
